Gene lists read by software from the paper's tables and supplementary files (Rummagene). Names were converted to human gene symbols, whatever the organism studied; row order is not kept.

Genes (567): AHR, AIRE, ALX1, ALX3, ALX4, AR, ARID3A, ARID5A, ARID5B, ARNT, ARNT2, ARX, ASCL1, ASCL2, ATF1, ATF2, ATF3, ATF4, ATF5, ATF7, ATOH1, BACH1, BACH2, BARHL1, BARHL2, BARX1, BARX2, BBX, BCL6, BCL6B, BHLHE40, BHLHE41, BMAL1, BMAL2, BPTF, BRCA1, BSX, CBFB, CDC5L, CDX1, CDX2, CEBPA, CEBPB, CEBPD, CEBPE, CEBPG, CLOCK, CNOT3, CREB1, CREM, CRX, CTCF, CUX1, DBP, DBX1, DBX2, DDIT3, DEAF1, DLX1, DLX2, DLX3, DLX4, DLX5, DMBX1, DMRT1, DMRT2, DMRT3, E2F1, E2F2, E2F3, E2F4, E2F5, E2F6, E2F7, E4F1, EBF1, EBF2, EBF3, EGR1, EGR2, EGR3, EGR4, EHF, ELF1, ELF2, ELF3, ELF4, ELF5, ELK1, ELK3, ELK4, EMX2, EN1, EN2, EOMES, EP300, EPAS1, ERF, ERG, ESR1, ESR2, ESRRA, ESRRB, ESX1, ETS1, ETS2, ETV1, ETV3, ETV4, ETV5, ETV6, EVX1, EVX2, EWSR1, FEV, FGF9, FLI1, FOS, FOSB, FOSL1, FOSL2, FOXA1, FOXA2, FOXA3, FOXC1, FOXD1, FOXD3, FOXF1, FOXF2, FOXG1, FOXH1, FOXI1, FOXJ1, FOXJ2, FOXJ3, FOXK1, FOXL1, FOXM1, FOXN1, FOXO1, FOXO3, FOXO4, FOXP1, FOXP3, FOXQ1, GABPA, GABPB1, GABPB2, GATA1, GATA2, GATA3, GATA4, GATA5, GATA6, GBX1, GBX2, GCM1, GCM2, GFI1, GFI1B, GLI1, GLI2, GLI3, GLIS1, GLIS2, GLIS3, GMEB1, GSC, GSX2, GTF2A2, GTF2I, GTF2IRD1, GZF1, HAND1, HAND2, HBP1, HDX, HES1, HIC1, HIF1A, HINFP, HLF, HLTF, HLX, HMBOX1, HMGA2, HMX1, HMX2, HMX3, HNF1A, HNF1B, HNF4A, HNF4G, HOMEZ, HOXA1, HOXA10, HOXA11, HOXA13, HOXA2, HOXA3, HOXA4, HOXA5, HOXA6, HOXA7, HOXA9, HOXB13, HOXB3, HOXB4, HOXB5, HOXB6, HOXB7, HOXB8, HOXB9, HOXC10, HOXC11, HOXC12, HOXC13, HOXC4, HOXC5, HOXC6, HOXC8, HOXC9, HOXD1, HOXD10, HOXD11, HOXD12, HOXD13, HOXD3, HOXD8, HOXD9, HSF1, HSF2, IKZF1, IKZF2, INSM1, IRF1, IRF2, IRF3, IRF4, IRF5, IRF6, IRF7, IRF8, IRF9, IRX2, IRX3, IRX4, IRX5, IRX6, ISL1, ISL2, ISX, JDP2, JUN, JUNB, JUND, KLF11, KLF12, KLF15, KLF4, KLF7, LBX2, LEF1, LHX1, LHX2, LHX3, LHX4, LHX5, LHX6, LHX8, LHX9, LMO2, LMX1A, LMX1B, MAF, MAFA, MAFB, MAFF, MAFG, MAFK, MAX, MAZ, MECOM, MECP2, MEF2A, MEF2C, MEF2D, MEIS1, MEIS2, MEOX1, MITF, MNX1, MSX1, MSX2, MTF1, MXD1, MXD3, MXD4, MXI1, MYB, MYBL1, MYBL2, MYC, MYCN, MYF5, MYF6, MYOD1, MYOG, MZF1, NANOG, NEUROD1, NFATC1, NFATC2, NFATC3, NFATC4, NFE2, NFE2L1, NFE2L2, NFE2L3, NFIA, NFIB, NFIC, NFIL3, NFIX, NFKB1, NFKB2, NFYA, NFYB, NFYC, NHLH1, NKX1-2, NKX2-1, NKX2-2, NKX2-3, NKX2-4, NKX2-5, NKX2-6, NKX2-8, NKX3-1, NKX3-2, NKX6-1, NKX6-2, NKX6-3, NOBOX, NR0B1, NR1H2, NR1H3, NR1H4, NR1I2, NR1I3, NR2C2, NR2E3, NR2F1, NR2F2, NR2F6, NR3C1, NR4A1, NR4A2, NR5A1, NR5A2, NR6A1, NRF1, ONECUT1, ONECUT2, OSR1, OSR2, OTP, OTX1, OTX2, OVOL2, PARP1, PATZ1, PAX1, PAX2, PAX3, PAX4, PAX5, PAX6, PAX7, PAX8, PBX1, PBX2, PBX3, PDX1, PGR, PHOX2A, PHOX2B, PITX1, PITX2, PITX3, PKNOX1, PKNOX2, PLAG1, PLAGL1, POU1F1, POU2AF1, POU2F1, POU2F2, POU2F3, POU3F1, POU3F2, POU3F3, POU3F4, POU4F1, POU4F3, POU5F1, POU6F1, PPARA, PPARD, PPARG, PRDM1, PROP1, PRRX1, PRRX2, RARA, RARB, RARG, RAX, RBPJ, REL, RELA, REST, RFX1, RFX2, RFX3, RFX4, RFX5, RFX7, RFXANK, RFXAP, RHOXF1, RORA, RORB, RREB1, RUNX1, RUNX2, RUNX3, RXRA, RXRB, RXRG, SATB1, SHOX2, SIX1, SIX2, SIX3, SIX4, SIX6, SMAD1, SMAD2, SMAD3, SMAD4, SMAD5, SMAD6, SMAD7, SMAD9, SOX1, SOX10, SOX11, SOX12, SOX13, SOX14, SOX15, SOX17, SOX18, SOX2, SOX21, SOX30, SOX4, SOX5, SOX6, SOX7, SOX8, SOX9, SP1, SP2, SP3, SP4, SPDEF, SPI1, SPIB, SPIC, SPZ1, SREBF1, SREBF2, SRF, STAT1, STAT2, STAT3, STAT4, STAT5A, STAT5B, STAT6, TAL1, TAL2, TBP, TBX15, TBX18, TBX22, TBX5, TBXT, TCF12, TCF3, TCF4, TCF7, TCF7L2, TEAD1, TEF, TFAP2A, TFAP2B, TFAP2C, TFAP2E, TFAP4, TFCP2, TFCP2L1, TFDP1, TFE3, TFEB, TFEC, TGIF1, TGIF2, THRA, THRB, TLX1, TLX2, TP53, TP63, TP73, TRIM28, UNCX, USF1, USF2, VAX1, VAX2, VDR, VSX1, VSX2, WT1, XBP1, YY1, ZBTB12, ZBTB14, ZBTB16, ZBTB18, ZBTB3, ZBTB33, ZBTB6, ZBTB7A, ZBTB7B, ZEB1, ZFP42, ZFX, ZIC1, ZIC2, ZIC3, ZNF143, ZNF148, ZNF281, ZNF35, ZNF354C, ZNF384, ZNF410, ZNF423, ZNF628, ZNF691, ZNF740, ZNF8, ZSCAN26
Column: 41586_2014_BFnature13972_MOESM97_ESM.xlsx-Sheet1-Human_Gene
Caption: mapped mouse TF-to-TF networks connecting the 586 mouse TF genes with known recognition sequences (**Supplementary Information**)  Supplementary InformationThis file contains Supplementary Data. (XLSX 62 kb)

Genes (542): AHR, AIRE, ALX1, ALX3, ALX4, AR, ARID3A, ARID5A, ARID5B, ARNT, ARNT2, ARX, ASCL1, ASCL2, ATF1, ATF2, ATF3, ATF4, ATF5, ATF7, ATOH1, BACH1, BACH2, BARHL1, BARHL2, BARX1, BARX2, BBX, BCL6, BCL6B, BHLHE40, BHLHE41, BMAL1, BMAL2, BPTF, BRCA1, BSX, CBFB, CDC5L, CDX1, CDX2, CEBPA, CEBPB, CEBPD, CEBPE, CEBPG, CLOCK, CNOT3, CREB1, CREM, CRX, CTCF, CUX1, DBP, DBX1, DBX2, DDIT3, DEAF1, DLX1, DLX2, DLX3, DLX4, DLX5, DMBX1, DMRT1, DMRT2, DMRT3, E2F1, E2F2, E2F3, E2F4, E2F5, E2F6, E2F7, E4F1, EBF1, EBF2, EBF3, EGR1, EGR2, EGR3, EGR4, EHF, ELF1, ELF2, ELF3, ELF4, ELF5, ELK1, ELK3, ELK4, EMX2, EN1, EN2, EOMES, EP300, EPAS1, ERF, ERG, ESR1, ESR2, ESRRA, ESRRB, ESX1, ETS1, ETS2, ETV1, ETV3, ETV4, ETV5, ETV6, EVX1, EVX2, EWSR1, FEV, FGF9, FLI1, FOS, FOSB, FOSL1, FOSL2, FOXA1, FOXA2, FOXA3, FOXC1, FOXD1, FOXD3, FOXF2, FOXG1, FOXH1, FOXI1, FOXJ1, FOXJ2, FOXJ3, FOXK1, FOXL1, FOXM1, FOXN1, FOXO1, FOXO3, FOXO4, FOXP1, FOXP3, FOXQ1, GABPA, GABPB1, GABPB2, GATA1, GATA2, GATA3, GATA4, GATA5, GATA6, GBX1, GBX2, GCM1, GCM2, GFI1, GFI1B, GLI1, GLI2, GLI3, GLIS1, GLIS2, GLIS3, GMEB1, GSC, GSX2, GTF2A2, GTF2I, GTF2IRD1, GZF1, HAND1, HAND2, HBP1, HDX, HES1, HIC1, HIF1A, HINFP, HLF, HLTF, HLX, HMBOX1, HMGA2, HMX1, HMX2, HMX3, HNF1A, HNF1B, HNF4A, HNF4G, HOMEZ, HOXA1, HOXA10, HOXA11, HOXA13, HOXA2, HOXA3, HOXA4, HOXA5, HOXA6, HOXA7, HOXA9, HOXB13, HOXB3, HOXB4, HOXB5, HOXB6, HOXB7, HOXB8, HOXB9, HOXC10, HOXC11, HOXC12, HOXC13, HOXC4, HOXC5, HOXC6, HOXC8, HOXC9, HOXD1, HOXD10, HOXD11, HOXD12, HOXD13, HOXD3, HOXD8, HOXD9, HSF1, HSF2, IKZF1, IKZF2, INSM1, IRF1, IRF2, IRF3, IRF4, IRF5, IRF6, IRF7, IRF8, IRF9, IRX2, IRX3, IRX4, IRX5, IRX6, ISL1, ISL2, ISX, JDP2, JUN, JUNB, JUND, KLF11, KLF12, KLF15, KLF4, KLF7, LBX2, LEF1, LHX1, LHX2, LHX3, LHX4, LHX5, LHX6, LHX8, LHX9, LMO2, LMX1A, LMX1B, MAF, MAFA, MAFB, MAFF, MAFG, MAFK, MAX, MAZ, MECOM, MECP2, MEF2A, MEF2C, MEF2D, MEIS1, MEIS2, MEOX1, MITF, MNX1, MSX1, MSX2, MTF1, MXD1, MXD3, MXD4, MXI1, MYB, MYBL1, MYBL2, MYC, MYCN, MYF5, MYF6, MYOD1, MYOG, MZF1, NANOG, NEUROD1, NFATC1, NFATC2, NFATC3, NFATC4, NFE2, NFE2L1, NFE2L2, NFE2L3, NFIA, NFIB, NFIC, NFIL3, NFIX, NFKB1, NFKB2, NFYA, NFYB, NFYC, NHLH1, NKX1-2, NKX2-1, NKX2-2, NKX2-3, NKX2-4, NKX2-5, NKX2-6, NKX3-1, NKX3-2, NKX6-1, NKX6-2, NKX6-3, NOBOX, NR0B1, NR1H2, NR1H3, NR1H4, NR1I2, NR1I3, NR2C2, NR2E3, NR2F1, NR2F2, NR2F6, NR3C1, NR4A1, NR4A2, NR5A1, NR5A2, NR6A1, NRF1, ONECUT1, ONECUT2, OSR1, OSR2, OTP, OTX1, OTX2, OVOL2, PARP1, PATZ1, PAX1, PAX2, PAX3, PAX4, PAX5, PAX6, PAX7, PAX8, PBX1, PBX2, PBX3, PDX1, PGR, PHOX2A, PHOX2B, PITX1, PITX2, PITX3, PKNOX1, PKNOX2, PLAG1, PLAGL1, POU1F1, POU2AF1, POU2F1, POU2F2, POU2F3, POU3F1, POU3F2, POU3F3, POU3F4, POU4F1, POU4F3, POU5F1, POU6F1, PPARA, PPARD, PPARG, PRDM1, PROP1, PRRX1, PRRX2, RARA, RARB, RARG, RAX, RBPJ, REL, RELA, REST, RFX1, RFX2, RFX3, RFX4, RFX5, RFX7, RFXANK, RFXAP, RORA, RORB, RREB1, RUNX1, RUNX2, RUNX3, RXRA, RXRB, RXRG, SATB1, SHOX2, SIX1, SIX2, SIX3, SIX4, SIX6, SMAD1, SMAD2, SMAD3, SMAD4, SMAD5, SMAD6, SMAD7, SMAD9, SOX1, SOX10, SOX11, SOX12, SOX13, SOX14, SOX15, SOX17, SOX18, SOX2, SOX21, SOX30, SOX4, SOX5, SOX6, SOX7, SOX8, SOX9, SP1, SP2, SP3, SP4, SPDEF, SPI1, SPIB, SPIC, SPZ1, SREBF1, SREBF2, SRF, STAT1, STAT2, STAT3, STAT4, STAT5A, STAT5B, STAT6, TAL1, TAL2, TBP, TBX15, TBX18, TBX22, TBX5, TBXT, TCF12, TCF3, TCF4, TCF7, TCF7L2, TEAD1, TEF, TFDP1, TFEB, TFEC, TGIF1, TGIF2, THRA, THRB, TLX1, TLX2, TP53, TRIM28, UNCX, USF1, USF2, VAX1, VAX2, VDR, VSX1, VSX2, WT1, XBP1, YY1, ZBTB12, ZBTB14, ZBTB16, ZBTB3, ZBTB33, ZBTB6, ZBTB7A, ZBTB7B, ZEB1, ZFP42, ZFX, ZIC1, ZIC2, ZIC3, ZNF148, ZNF423
Column: 41586_2014_BFnature13972_MOESM97_ESM.xlsx-Sheet1-Mouse_Gene

Paper: PMC4405208
